Paper: PMC8115146
Source: Rummagene, which extracts columns of genes from supplementary tables. Genes are given as human symbols even where the study used another organism, and not in the table's order.

Column: 41423_2020_Article_555.nxml--Target
Caption: The published CAR T clinical reports in ChinaCD33CD20CD19MUC1EGFRCD30CD19 with stem cells transplantationEGFR and CD133CEACD138HER2CD133BCMACD22CD19 and BCMACD56CD19 and CD22CD19 and CD20 or CD22GPC3CD19 and CD20
Genes (12): CD19 CD22 CD33 EGFR ERBB2 GPC3 MUC1 NCAM1 PROM1 SDC1 TNFRSF17 TNFRSF8
